Source: Rummagene, which extracts columns of genes from supplementary tables. Genes are given as human symbols even where the study used another organism, and not in the table's order.

Genes (588): ABCA1 ACAP1 ACSL1 ACTB ACTN1 ADA2 ADAM17 ADGRE1 ADGRE2 ADGRE5 ADM AGTRAP AHNAK AHR AKIRIN2 ALDH2 ANP32A ANPEP AP5B1 APOBEC3A APOBR AQP9 ARF5 ARHGAP26 ARHGAP45 ARHGDIA ARHGEF40 ARL4A ARPC1B ARPC2 ASGR1 ATF3 ATF5 ATOX1 ATP5F1A ATP5F1E ATP5IF1 ATP5MC2 ATP5MC3 ATP5ME ATP5MF ATP5MG ATP5MJ ATP5MK ATP5PD ATP5PF ATP5PO ATP6V0A1 ATP6V0C ATP6V0D1 ATP6V0E1 ATP6V1F B2M B4GALT5 BASP1 BAX BCAS4 BCL2A1 BCL3 BCL6 BHLHE40 BIN2 BLOC1S1 BLVRB BST1 BST2 BTG2 C1QA C1QB C1QC C1orf162 C5AR1 CAPG CARD16 CARD19 CASP4 CAST CCDC59 CCDC71L CCL3 CCL4 CCNL1 CCR1 CD14 CD1D CD36 CD55 CD63 CD68 CD74 CD82 CD83 CDA CDH23 CDKN1A CDKN1C CEBPD CERKL CHMP1B CIRBP CIRSR CKAP4 CKB CLEC4E CLIC1 CLU CMIP CMPK2 CNIH4 CNN2 COPS9 COX6A1 CPD CPVL CREB5 CREG1 CRIP1 CSF1R CSF3R CSRNP1 CST3 CSTA CTSA CTSD CTSS CXCL8 CXCR2 CXCR4 CYSTM1 DAZAP2 DDIT3 DDIT4 DDT DDX3Y DDX60L DRAM1 DUSP1 DUSP2 DYRK2 DYSF ECE1 EEF1A1 EEF2 EGR1 EIF1B EIF2AK2 EIF3C EIF3E EIF3L EIF4B EIF4E3 ELOB ELOC EMB EMD EMP3 ENTPD1 EPN1 EPSTI1 ERBIN ETS1 FCAR FCER1G FCGR1A FCGR2A FCGR2B FCGR3A FCN1 FERMT3 FFAR2 FLNA FLOT1 FNDC3B FNIP1 FOS FOSB FOSL2 FPR1 FPR2 FTH1 FTL FYB1 G0S2 G6PD GABARAP GABARAPL1 GAPDH GBP1 GBP5 GCA GDI2 GIMAP1 GLRX GLT1D1 GLUL GMFG GNG5 GNLY GPR35 GPR65 GPSM3 GRINA GRK2 GRK3 GRN GSTO1 H2AC6 H2BC21 H3-3A H3-3B HAPSTR1 HBA2 HBB HCST HEBP2 HERC5 HEXB HEXIM1 HGS HHEX HIF1A HLA-A HLA-C HLA-DMA HLA-DMB HLA-DQA2 HLA-DQB1 HLA-DRA HLA-DRB5 HMGB1 HRH2 HSP90AB1 HSPA8 HSPB1 ICAM1 ICAM2 IER2 IER3 IFI16 IFI27 IFI27L2 IFI35 IFI44 IFI44L IFI6 IFIH1 IFIT1 IFIT2 IFIT3 IFITM1 IFITM2 IFITM3 IFNGR1 IFNGR2 IFRD1 IGF2R IGSF6 IL1B IL1RN IL2RG IL6R IRF1 IRF2 IRF2BP2 IRF7 ISG15 ISG20 ITGA4 ITGAL ITGAM ITM2B IVNS1ABP JAML JPT1 JUN JUNB JUND KDM6B KIAA0040 KLF6 KNDC1 LAMP2 LAP3 LARP7 LAT2 LDLR LGALS2 LGALS3 LGALS3BP LILRA3 LILRA5 LILRB3 LILRB4 LIMK2 LITAF LMNB1 LST1 LY6E LY96 LYNX1 LYPD2 LYST LYZ MAP1LC3B MAP3K8 MARCKS MARCO MATR3 MBOAT7 MCL1 MEGF9 METTL9 MID1IP1 MIDN MIF MNDA MS4A4A MS4A6A MS4A7 MSN MSRB1 MT-ND4L MT-ND6 MT2A MX1 MX2 MXD1 MYADM MYL12A MYL12B NABP1 NAIP NAMPT NAP1L1 NAPA NBEAL1 NBPF1 NCF1 NCF4 NDUFA1 NDUFB11 NDUFB3 NDUFS5 NEU1 NFE2L2 NFIL3 NFKB2 NFKBIA NFKBIZ NIBAN1 NINJ1 NLRP3 NME2 NMI NOP53 NR4A1 NR4A2 NRDC NSA2 NT5C3A NUP58 NXT1 OASL ORMDL2 OTUD1 PABPC1 PACSIN2 PARP14 PARP8 PARP9 PCBP1 PDE4B PDLIM7 PECAM1 PELI1 PER1 PF4 PFKFB3 PGD PHACTR1 PHF11 PIM1 PIM3 PKN2 PLAC8 PLAUR PLBD1 PLD3 PLEK PLIN3 PLK3 PLP2 PLSCR1 PLXDC2 PNPLA2 PNRC1 POLD4 PPBP PPIA PPIB PPIF PPP1R10 PPP1R15A PPP4C PPP4R3A PRDX1 PSAP PSMA6 PSMB10 PSMB3 PSME2 PSTPIP1 PTAFR PTGS2 PTP4A2 PTPRE PXN RAB1B RAB24 RAB8A RAB8B RAC1 RAC2 RACK1 RASGEF1B RBIS RBM3 RBM47 RBMS1 RBPJ REL RELB RGCC RGS10 RGS2 RHOC RIPK2 RIPOR2 RNASEK RNF149 RNF19B RPL10A RPL13A RPL15 RPL22L1 RPL27 RPL27A RPL3 RPL31 RPL36AL RPL4 RPL7 RPL8 RPS10 RPS11 RPS14 RPS17 RPS19 RPS2 RPS26 RPS27L RPS3 RPS4X RPS4Y1 RPS5 RPS6 RPSA2 RSAD2 RSRP1 RTN3 S100A10 S100A11 S100A12 S100A4 S100A6 S100A8 S100A9 SAMSN1 SARAF SAT1 SAT2 SCRN1 SDCBP SEC61B SELENOF SELENOH SELENOK SELENOS SELENOW SELL SEM1 SEMA4A SERF2 SERPINB1 SERPING1 SGK1 SH2D1B SH3BGRL3 SH3GLB1 SHISA5 SHTN1 SIGLEC1 SIGLEC10 SIRPA SIRPB1 SLC25A37 SLC25A6 SLC2A3 SMCHD1 SMIM26 SNU13 SOCS3 SOD1 SOD2 SP100 SPAG9 SPATS2L SPI1 SPN SQOR SQSTM1 SRGN SRSF5 SSB ST8SIA4 STAT1 STAT3 STX3 SUB1 SUSD6 TAGAP TAGLN2 TALDO1 TAP1 TCN2 TIMP1 TLE3 TLE5 TLR1 TLR2 TMEM176A TMEM176B TMEM91 TMSB10 TNFAIP2 TNFAIP3 TNFRSF1B TNFSF10 TNFSF13 TNFSF13B TOP1 TPM4 TPP1 TREM1 TRIB1 TRIM22 TRIM38 TRIM69 TRIR TSPO TTC9 TXN TXNIP UBE2D1 UBE2L6 UPP1 USP15 VAMP5 VCAN VIM VMO1 VNN2 VSIR WAPL WAS WASF2 WASHC4 WDR11 XAF1 YPEL3 YPEL5 ZBP1 ZFP36 ZFP36L1 ZNF217 ZNF267 ZNF385A ZYX
Column: Table_2.xlsx-Sub-Cluster_0_DEG-Supplementary_Table_2_Table_S2_List_of_differentially_expressed_genes_in_Sub-Cluster_0_of_CD16_monocytes_from_COVID-19_cases_compared_to_healthy_controls
Caption: changes between cells from COVID-19 cases and healthy controls within each specific subpopulation ( **Supplementary Table 2**)  Click here for additional data file

Genes (453): ACSL1 ACTB ACTN1 ADA2 ADGRE1 ADGRE2 ADGRE5 ADM AGTRAP AHNAK AKIRIN2 ANP32A ANXA5 APOBEC3A AQP9 ARF5 ARHGDIA ARL4A ASGR1 ATF3 ATOX1 ATP5F1E ATP5MF ATP5MJ ATP5PO ATP6V0C ATP6V0D1 ATP6V0E1 ATP6V1F B4GALT5 BASP1 BAX BBLN BCAS4 BCL2A1 BCL3 BCL6 BHLHE40 BLOC1S1 BLVRB BST2 BTG2 C1QA C1QB C1orf162 C3AR1 C5AR1 CALM1 CAPG CARD16 CARD19 CASP5 CAST CCL3 CCL4 CCNK CCNL1 CCR1 CD14 CD36 CD37 CD52 CD63 CD68 CD74 CD81 CD83 CD99 CDA CDKN1A CFD CFDP1 CHCHD10 CHST2 CIRBP CKB CLIC1 CLU CNN2 COA3 COPS9 COX5A COX5B COX6A1 COX6C COX8A CREG1 CRIP1 CSF1R CSF3R CSRNP1 CST3 CTSA CTSD CTSL CTSS CUX1 CXCL8 CXCR4 CYSTM1 DAZAP2 DDIT3 DDIT4 DDT DRAM1 DUSP1 DUSP2 EEF2 EGR1 EIF1AY EIF1B EIF2AK2 EIF3C EIF3E EIF3L EIF5A EMP3 ENTPD1 EPN1 EPSTI1 ERBIN FAM110A FAM177A1 FBP1 FCER1G FCGR1A FCGR2B FCGR3A FCN1 FFAR2 FNDC3B FOS FOSB FPR1 FPR2 FTH1 FTL FYB1 G0S2 GABARAP GABARAPL1 GAPDH GBP1 GCA GLIPR2 GLMP GLRX GLT1D1 GLUL GNAS GNG5 GPR35 GPSM3 GRINA GRK3 GRN H1-4 H2AC6 H2AJ H3-3A H3-3B HACD4 HBA1 HBA2 HBB HCST HERC5 HHEX HLA-A HLA-DQA2 HLA-DRB5 HLA-E HMOX1 IER2 IER3 IFI27 IFI27L2 IFI30 IFI35 IFI44 IFI44L IFI6 IFIT1 IFITM1 IFITM2 IFITM3 IFNAR2 IGF2R IGSF6 IL1B IL1RN IL2RG IL6R IRF2 IRF7 ISG15 ISG20 ITGAM JAML JUN JUNB JUND JUP KDM6B KLF6 KNDC1 KRTCAP2 LAMP2 LAP3 LCP2 LGALS2 LGALS3 LGALS3BP LILRA2 LILRA3 LILRA5 LILRB1 LILRB2 LILRB3 LILRB4 LIMD2 LIMK2 LMNB1 LY6E LY96 LYPD2 LYST LYZ MAP1LC3B MAP3K8 MARCKS MATR3 MCL1 MCTP2 MDM2 MID1IP1 MIDN MIF MNDA MS4A4A MS4A6A MT-ND4L MT-ND6 MT2A MTPN MX1 MX2 MXD1 MYADM NAMPT NAP1L1 NBEAL1 NCF1 NCF4 NDUFA1 NDUFA12 NDUFB11 NDUFS5 NEU1 NFIL3 NFKBIA NFKBIZ NIBAN1 NICOL1 NINJ1 NLRP3 NME2 NMI NOP53 NR4A1 NR4A2 NT5C3A OASL PABPC1 PAK2 PARP14 PARVG PCBP1 PCBP2 PDE4B PDLIM7 PECAM1 PF4 PFKFB3 PGD PHACTR1 PHF11 PHPT1 PIM1 PIM3 PLAC8 PLAUR PLBD1 PLEK PLK3 PLP2 PLSCR1 PNPLA2 PNRC1 POLD4 POMP PPBP PPDPF PPIA PPIB PPP1R15A PPP2R1A PPP4R3A PRDX1 PSMA6 PSMB10 PSMB2 PSMB3 PSMB9 PSME2 PSTPIP1 PTGS2 PTP4A2 PTPRE PTX3 R3HDM4 RAB11B RAB1B RAB24 RAB5IF RAB8A RABAC1 RAC1 RAC2 RACK1 RASGEF1B RBIS RBM3 RBM8A RGS10 RHOB RHOC RIGI RIPOR2 RNF149 RPL10A RPL13 RPL13A RPL15 RPL21 RPL26 RPL27 RPL27A RPL28 RPL3 RPL31 RPL36AL RPL4 RPL7 RPL8 RPLP1 RPS10 RPS14 RPS16 RPS17 RPS18 RPS19 RPS2 RPS26 RPS27 RPS27L RPS4X RPS5 RPS6 RPSA2 RSAD2 RSRP1 S100A10 S100A11 S100A4 S100A6 S100A8 S100A9 SARAF SAT1 SCAND1 SCRN1 SEC61B SELENOH SELENOK SELENOW SELL SEM1 SERF2 SERPING1 SF3B4 SF3B6 SGK1 SH3BGRL3 SIGLEC1 SLC16A3 SLC25A6 SLC2A3 SNRPG SNU13 SOCS3 SOD2 SPI1 SPN SQSTM1 SRGN ST8SIA4 STAC3 STK17B SUB1 TAGAP TAGLN2 TAMALIN TAP1 TCEA1 TCN2 TIMP1 TLE3 TMBIM4 TMEM123 TMEM176A TMSB10 TNFAIP3 TNFSF10 TNFSF13 TNFSF13B TREM1 TRIB1 TRIM22 TSPO TUBA1A TXN TXNDC17 TXNIP UBE2D1 UBE2L6 UQCR10 USP18 VAMP5 VCAN VIM VMO1 VNN2 WAPL WAS WDR11 XAF1 YWHAZ ZFP36 ZFP36L1 ZNF217 ZNF385A ZYX
Column: Table_2.xlsx-Sub-Cluster_1_DEG-Supplementary_Table_2_Table_S2_List_of_differentially_expressed_genes_in_Sub-Cluster_1_of_CD16_monocytes_from_COVID-19_cases_compared_to_healthy_controls
Caption: changes between cells from COVID-19 cases and healthy controls within each specific subpopulation ( **Supplementary Table 2**)  Click here for additional data file

Genes (560): ABCA1 ACSL1 ACTB ACTN1 ADA2 ADGRE1 ADGRE2 ADM AGTRAP AHNAK AHR AKIRIN2 ALDH2 ANAPC11 ANP32A ANXA1 ANXA5 APOBEC3A AQP9 ARF4 ARF5 ARHGDIA ARL4A ARL5B ARPC2 ASGR1 ASGR2 ATF3 ATF5 ATM ATOX1 ATP13A3 ATP5F1E ATP6V0C ATP6V0D1 ATP6V1F B2M B4GALT1 BACH1 BASP1 BCAS4 BCL2A1 BCL3 BCL6 BHLHE40 BIN2 BLOC1S6 BLVRA BLVRB BST1 BST2 BTG2 C1QB C1QC C1orf162 C5AR1 CALM1 CALR CAMK2D CAPG CARD16 CAST CCL3 CCL3L1 CCL3L3 CCL4 CCL4L2 CCNI CCNL1 CCR1 CD14 CD163 CD300E CD36 CD55 CD63 CD68 CD74 CD79B CD83 CD99 CDKN1A CDKN1C CEBPD CERKL CHCHD2 CHMP1B CIMAP1B CKAP4 CKB CLEC4E CLEC4F CLEC7A CLIC1 CLU COMT COTL1 COX17 COX5B COX6A1 COXFA4L3 CPVL CREB5 CREG1 CRIP1 CRTAP CSF1R CSF3R CSRNP1 CTSA CTSB CTSD CWC25 CXCL2 CXCL3 CXCL8 CXCR4 CXXC5 CYCS DBI DBP DDIT3 DDIT4 DDT DDX21 DDX24 DDX3Y DHRS4 DNAJA1 DRC8 DSE DUSP1 DUSP2 DYSF EAF1 EEF2 EGR1 EGR3 EIF1B EIF2AK2 EIF4A1 EIF4B EIF5A EMD EMP3 EPSTI1 EREG EVL F13A1 FABP5 FAM133B FCER1G FCGR1A FCGR2A FCGR2B FCGR3A FCGR3B FCN1 FERMT3 FFAR2 FLNA FNIP1 FOLR3 FOS FOSB FPR1 FPR2 FTH1 FYB1 G0S2 GABARAP GABARAPL1 GADD45B GAPDH GBP1 GCA GDI2 GLIPR1 GLRX GLUL GM2A GNA15 GNG10 GNG5 GPCPD1 GPR155 GPR183 GPSM3 GRINA GRK3 GRN GSTO1 H1-2 H2AC6 H2AJ H2AZ2 H3-3A H3-3B HBEGF HCST HERC5 HERPUD1 HEXB HIF1A HLA-A HLA-C HLA-DMA HLA-DQA2 HLA-DRA HLA-DRB1 HLA-DRB5 HLA-E HMGA1 HMGB1 HRH2 HSPA8 ICAM1 ID1 ID2 IER2 IER3 IFI27 IFI27L2 IFI30 IFI35 IFI44 IFI44L IFI6 IFIH1 IFITM1 IFITM2 IFITM3 IFNGR2 IFRD1 IGFBP7 IGFLR1 IGSF6 IL1B IL1RN IRF2BP2 IRF7 IRF8 ISG15 ISG20 ITGAM ITM2B IVNS1ABP JAML JARID2 JUN JUNB JUND KDELR1 KDM6B KLF10 KLF4 KLF6 KRTCAP2 LAP3 LCP2 LDLR LGALS2 LGALS3 LGALS3BP LILRA3 LILRB4 LMNA LRRFIP1 LST1 LTB LY6E LY86 LY96 LYNX1 LYST LYZ MAFB MAP1LC3B MAP3K8 MAPK1IP1L MARCKS MATR3 MCL1 MGST1 MGST3 MIDN MIF MNDA MRPL57 MRPS18C MS4A6A MT-CO1 MT-ND4 MT-ND4L MT2A MX1 MX2 MXD1 MYADM MYL12A NABP1 NAIP NAMPT NAP1L1 NCF1 NCF4 NDUFA1 NDUFA3 NDUFB11 NDUFB2 NDUFB9 NDUFS5 NEU1 NFE2L2 NFIL3 NFKB2 NFKBIA NFKBID NFKBIZ NIBAN1 NINJ1 NLRP3 NME2 NMI NOL7 NOP53 NR1H2 NR4A1 NR4A2 NRDC NSA2 NXT1 OASL OS9 OSM OST4 OTUD1 P4HB PABPC1 PCBP1 PCBP2 PDE4B PER1 PFKFB3 PGD PHACTR1 PHF11 PHLDA1 PHLDA2 PID1 PIM1 PIM3 PKM PLAC8 PLAUR PLBD1 PLD3 PLEK PLIN2 PLIN3 PLK3 PLP2 PLSCR1 PNP PNPLA2 PNRC1 POLD4 PPBP PPIA PPIB PPIF PPM1F PPM1L PPP1R15A PPP4R3A PRDM1 PRDX1 PRXL2C PSAP PSMA6 PSMA7 PSMB10 PSMB3 PSMD7 PSME2 PTAFR PTGS2 PTMA PTP4A2 PTPRE PTX3 PXN QPCT RAB1B RAB20 RAB24 RAB2A RAB37 RAB5IF RAB8B RAC1 RACK1 RASGEF1B RBKS RBM47 RBM8A RBPJ REL RELB RGCC RGS2 RHEB RHOC RILPL2 RIT1 RNASE2 RNASE6 RNF19B RNMT ROMO1 RPL10 RPL10A RPL13 RPL13A RPL15 RPL21 RPL22L1 RPL3 RPL36AL RPL4 RPL7 RPL8 RPS14 RPS17 RPS19 RPS2 RPS26 RPS27L RPS4X RPS4Y1 RPS5 RPS6 RPSA2 RSAD2 RSRP1 RUNX1 S100A10 S100A11 S100A12 S100A4 S100A6 S100A8 S100A9 SAMSN1 SARAF SAT1 SCAND1 SCRN1 SDCBP SEC61B SELL SERF2 SERP1 SERPINB1 SERPING1 SERTAD1 SESN3 SETBP1 SGK1 SH3BGRL3 SHTN1 SIGLEC1 SIGLEC7 SIRPA SKIL SLC25A37 SLC25A6 SLC2A3 SLC3A2 SLC43A2 SLIRP SNRPF SNRPG SNU13 SOCS3 SOD2 SP100 SPAG9 SPHK1 SPI1 SPN SQLE SQSTM1 SRGN SRP14 SRSF5 SRSF7 SSB SSR4 ST8SIA4 STAB1 STAC3 STK17B SUB1 SYTL1 TAGLN2 TALDO1 TAP1 TCEA1 TCN2 THBS1 TIMP1 TLE3 TLR2 TMEM179B TMEM205 TMEM219 TMEM50A TMSB10 TNFAIP3 TNFRSF1B TNFSF13 TNFSF13B TOP1 TPM4 TREM1 TRIB1 TRIM22 TRMT1 TRMT112 TSLIG1 TTC9 TUBB4B TXN TXNDC17 TXNIP TYROBP UBAP1 UBE2D1 UBE2L6 UBL5 UNC119 UQCR10 USP16 UVRAG VCAN VIM VMP1 VSIG4 WAS WASF2 WDR83OS XAF1 ZC3H15 ZDHHC18 ZFP36 ZFP36L1 ZNF331 ZNG1F ZYX
Column: Table_2.xlsx-Sub-Cluster_2_DEG-Supplementary_Table_2_Table_S2_List_of_differentially_expressed_genes_in_Sub-Cluster_2_of_CD16_monocytes_from_COVID-19_cases_compared_to_healthy_controls
Caption: changes between cells from COVID-19 cases and healthy controls within each specific subpopulation ( **Supplementary Table 2**)  Click here for additional data file

Genes (45): AQP9 ATOX1 BHLHE40 C1QA C1QB C1QC CCL3 CD14 CD63 CD83 CTSD CXCL8 DUSP2 FCGR3A FCN1 FPR1 G0S2 GLUL GRN HCST HLA-DQA2 HLA-DRB5 ICAM1 IFI27 IFI6 IFITM3 IL1B MARCKS MS4A6A NAMPT NFKBIA PHACTR1 PIM3 PLAUR PPBP RPL3 RPL4 RPS6 S100A8 S100A9 SKIL SOCS3 SRGN TXN ZFP36
Column: Table_2.xlsx-Sub-Cluster_3_DEG-Supplementary_Table_2_Table_S2_List_of_differentially_expressed_genes_in_Sub-Cluster_3_of_CD16_monocytes_from_COVID-19_cases_compared_to_healthy_controls
Caption: changes between cells from COVID-19 cases and healthy controls within each specific subpopulation ( **Supplementary Table 2**)  Click here for additional data file

Genes (678): ABCA1 ABI3 ACAP1 ACSL1 ACTN1 ACTR2 ADA ADGRE1 ADM AGPAT3 AHNAK AIF1 AKAP11 ALOX5AP ALPL ANKRD44 ANP32B ANXA2 AP2A1 APOBR AQP9 ARAP2 ARHGAP26 ARHGAP4 ARL4A ARL4C ARL6IP5 ARPC2 ARPC4 ARRB1 ASPH ATF4 ATM ATP1A1 ATP1B3 ATP2B1 ATP5PO ATP6V0C B4GALT5 BASP1 BCAS4 BCL2A1 BCL3 BCL6 BHLHE40 BID BRI3 BST1 BTF3 BTG2 BTK C11orf21 C1QB C1QC C5AR1 C9orf78 CALM2 CALR CANX CAPG CAPNS1 CAPZB CASP3 CAT CBL CCDC12 CCDC88C CCL3 CCL4 CCR1 CCZ1 CD14 CD163 CD300E CD300LF CD4 CD47 CD48 CD63 CD79B CD81 CD82 CD83 CD99 CDH23 CDIP1 CDKN1A CDKN1C CEBPA CEBPD CELF1 CERK CERKL CFD CFP CHD9 CHST2 CHURC1 CIRBP CKAP4 CKB CLEC12A CLEC4E CLEC4F CLMN CLU CMTM6 CNOT6L COTL1 COX7C COXFA4 CR1 CREB5 CRIP1 CRISPLD2 CSF1R CSF3R CSK CSNK2A1 CST7 CSTB CTBP2 CTSC CTSS CTSZ CX3CR1 CXCL2 CXCL8 CXCR1 CXCR2 CXCR4 CYBB CYFIP2 CYSTM1 DBP DDIT3 DDIT4 DDX5 DICER1 DOCK2 DOK2 DRAP1 DSC2 DUSP1 DUSP2 DUSP5 DUSP6 DYNC1H1 DYRK2 DYSF ECE1 EEF1A1 EEF1B2 EEF1D EEF2 EGR1 EHBP1L1 EIF1AY EIF3A EIF3C EIF3D EIF3E EIF3F EIF3H EIF3L EIF4A2 EIF4B EMB ENO1 ERAP2 ESYT2 ETS2 EVL EZR F13A1 FAM110A FAM117B FAM89B FCGR1A FCGR2A FCGR3A FCGR3B FFAR2 FGD2 FGL2 FKBP5 FLNA FLOT1 FNDC3B FOS FOSB FPR1 FPR2 FYB1 FYN G0S2 GABARAPL1 GBP4 GCA GDI2 GIMAP1 GIMAP7 GLIPR2 GLT1D1 GLUL GNAI2 GNAS GNB1 GNLY GNS GPR155 GRINA GRK2 GRK3 GRN H2AC19 H2AC6 H3-3B HBA2 HBB HBEGF HEG1 HES4 HHEX HIF1A HLA-A HLA-B HLA-DPA1 HLA-DPB1 HLA-DQA1 HLA-DQA2 HLA-DRA HLA-DRB1 HMGN2 HNRNPA1 HNRNPA2B1 HNRNPD HNRNPDL HNRNPH1 HNRNPM HNRNPR HSP90AA1 HSP90AB1 HSP90B1 HSPA8 HSPH1 HYCC1 ICAM1 IER2 IER3 IER5 IFI27 IFI44 IFIT1 IFIT2 IFITM1 IFITM2 IFITM3 IFRD1 IGF2R IKZF1 IL10RA IL13RA1 IL1B IL1RN IL4R INPP4A INSIG1 IRS2 ITGA4 ITGAL ITGAM ITGB1 ITM2B IVD IVNS1ABP JAML JUN KCNJ15 KDM1B KDM6B KIAA0040 KIAA0930 KLF12 KLF13 KLF2 KLF6 KNDC1 LAPTM5 LAT2 LDLR LEPROTL1 LFNG LGALS1 LILRA3 LILRB1 LIMK2 LITAF LMNB1 LMO2 LNPEP LPAR6 LRG1 LRRC25 LRRFIP1 LRRK2 LST1 LTB4R LUC7L3 LY6E LYL1 LYPD2 LYST MACF1 MAP3K1 MAP3K8 MAPKAPK3 MATR3 MBD2 MBNL1 MBOAT7 MCL1 MCTP2 MEF2C MEGF9 METTL9 MGAM MGST1 MIS18BP1 MME MMP25 MNDA MOB1A MPEG1 MS4A6A MS4A7 MSRB1 MT-ATP6 MT-ATP8 MT-CO1 MT-CO2 MT-CO3 MT-CYB MT-ND1 MT-ND2 MT-ND3 MT-ND4 MT-ND5 MT-ND6 MTDH MTSS1 MX1 MXD1 MYCBP2 MYL9 MYO1G MYOF NAAA NABP1 NACA NAIP NAMPT NAP1L1 NBEAL1 NCF1 NCF2 NCF4 NCKAP1L NDUFA13 NDUFB8 NEURL1 NFE2 NFE2L1 NFIL3 NFKBIA NIBAN1 NKTR NLRP12 NLRP3 NOP53 NR4A2 NUCLEOLIN OLIG1 P2RX1 PABPC1 PADI4 PAG1 PARP8 PCGF5 PDCD6IP PDE4B PDIA3 PELI1 PER1 PF4 PFDN5 PFKFB3 PFKL PGD PGK1 PHACTR1 PHC2 PHF20 PHTF2 PIEZO1 PIK3CG PILRA PIM1 PIM3 PKN1 PLAUR PLBD1 PLD4 PLEC PLEK PLEKHO1 PLIN3 PLK3 PLSCR1 PLXNB2 PNN PNRC1 POLK POU2F2 PPBP PPIF PPM1F PPM1N PPP1CB PPP1R15A PPP4R3A PRKCB PRKX PROK2 PRP4K PSAP PSMA2 PSMA4 PSMD2 PSTPIP1 PTAFR PTCD3 PTGES3 PTGS2 PTMA PTP4A2 PTP4A3 PTPN18 PTPRE PXN PYGL QPCT R3HDM4 RAB20 RAB27A RABEP1 RABGAP1L RACK1 RAP1B RAPGEF1 RASA3 RBM26 RBM3 RCSD1 RESF1 REST RFTN1 RGS2 RHOC RIPOR2 RNASE6 RNF24 RNH1 RPL10 RPL10A RPL11 RPL12 RPL13 RPL13A RPL14 RPL15 RPL18 RPL18A RPL19 RPL21 RPL22 RPL23 RPL23A RPL24 RPL26 RPL27 RPL27A RPL3 RPL31 RPL32 RPL34 RPL35 RPL35A RPL36 RPL36A RPL37 RPL37A RPL38 RPL39 RPL4 RPL41 RPL5 RPL6 RPL7 RPL8 RPL9 RPLP2 RPS10 RPS11 RPS12 RPS14 RPS15 RPS15A RPS16 RPS17 RPS18 RPS19 RPS2 RPS20 RPS21 RPS23 RPS24 RPS25 RPS27 RPS27A RPS28 RPS29 RPS3 RPS3A RPS4X RPS4Y1 RPS5 RPS6 RPS9 RPSA2 RRAS RSAD2 RSL24D1 RSRP1 RTF2 RUNX3 RXRA RYBP S100A12 S100A8 S100A9 S100P SAMHD1 SARAF SAT1 SCIMP SCRN1 SDCBP SELL SERPINB1 SESN3 SETBP1 SF3B1 SFT2D2 SGK1 SGPP1 SH2B3 SH3BGRL SIGLEC10 SIRAL2 SIRPA SLC25A3 SLC25A37 SLC25A6 SLC2A3 SLC2A6 SMARCA2 SMCHD1 SNAPC3 SNX18 SOCS3 SOD1 SOD2 SON SORL1 SPG11 SPN SPRED1 SRGN SRPK1 SRRM2 SSBP4 ST3GAL5 ST6GAL1 STEAP4 STK32C STT3B STX3 STX7 SYNGR2 SYTL1 TALDO1 TAOK3 TCF7L2 TENT5A TEP1 TES TGFBI TGOLN2 THBS1 TIAM1 TMA7 TMBIM4 TMC6 TMC8 TMEM176A TMEM176B TMEM91 TMPO TMSB4X TNFAIP3 TNFRSF10C TNFRSF1B TNFSF13 TOMM7 TPM4 TPPP3 TPT1 TRA2B TRAF3IP3 TRAK1 TRAM1 TREM1 TRIB1 TRIM8 TSPAN14 TSPAN32 TSPO TTC14 TTC3 TTC9 TUBA1B TUBB TXN U2SURP UBA52 UBXN1 UCP2 UHMK1 ULK2 UNC119 UQCRB UTRN VCAN VMO1 VNN2 VPS13C VPS35 VPS53 WARS1 WASF2 WDR11 YBX1 ZBTB4 ZBTB7A ZC3H12A ZEB2 ZFAND5 ZFP36 ZFP36L1 ZFP36L2 ZFR ZNF217 ZNF467 ZNF652 ZNF703 ZNF706 ZNG1A
Column: Table_4.xlsx-Severe_COVID-19_vs_Healthy_DEG-Supplementary_Table_4_Table_S4_List_of_differentially_expressed_genes_in_CD16_monocytes_from_severe_COVID-19_compared_to_healthy_controls
Caption: healthy controls. We found a total of 702 significant DEG between these groups ( **Supplementary Table 4**)  Click here for additional data file

Paper: PMC8181441 (part 1 of 2)
